Gene lists read by software from the paper's tables and supplementary files (Rummagene). Names were converted to human gene symbols, whatever the organism studied; row order is not kept.

Genes (2060): AAK1 AAMP AATF ABCF1 ABHD14B ABI1 ABLIM1 ABRACL ACADVL ACAP1 ACAP2 ACIN1 ACP1 ACTB ACTG1 ACTN4 ACTR2 ACTR3 ADAM8 ADAR ADGRE5 ADI1 ADIPOR1 ADK ADRM1 ADSS2 AFF4 AHNAK AHSA1 AIMP1 AIP AK2 AKAP13 AKAP9 AKIRIN1 AKIRIN2 AKNA ALDOA ALG13 ALKBH5 ALKBH7 ALOX5AP AMD1 AMZ2 ANAPC11 ANAPC16 ANAPC5 ANKHD1 ANKRD10 ANKRD11 ANKRD12 ANKRD37 ANKRD44 ANP32A ANP32B ANP32E ANXA1 ANXA11 ANXA2 ANXA5 ANXA6 ANXA7 AP2B1 AP2M1 AP3S1 APBB1IP APEX1 APH1A APMAP APOBEC3C APOBEC3G APRT AQP3 ARAP2 AREG ARF1 ARF4 ARF5 ARF6 ARGLU1 ARHGAP15 ARHGAP4 ARHGAP9 ARHGDIA ARHGDIB ARHGEF1 ARID4A ARID4B ARID5A ARID5B ARIH2 ARL4A ARL4C ARL6IP1 ARL6IP4 ARL6IP5 ARL6IP6 ARMCX3 ARPC1B ARPC2 ARPC3 ARPC4 ARPC5 ARPC5L ARPP19 ARRB2 ASXL1 ATF3 ATF4 ATF7IP ATG12 ATG3 ATP1A1 ATP1B3 ATP2B1 ATP2B4 ATP5F1A ATP5F1B ATP5F1C ATP5F1D ATP5F1E ATP5IF1 ATP5MC1 ATP5MC2 ATP5MC3 ATP5ME ATP5MF ATP5MG ATP5MJ ATP5MK ATP5PB ATP5PD ATP5PF ATP5PO ATP6AP2 ATP6V0B ATP6V0C ATP6V0D1 ATP6V0E1 ATP6V1F ATP6V1G1 ATRAID ATRX AUP1 AURKAIP1 AZIN1 B2M B3GNT2 B4GALT1 BAG1 BAG3 BANF1 BATF BAX BAZ1A BBX BCAP31 BCAS2 BCCIP BCL11B BCL2 BCL7B BCLAF1 BDP1 BHLHE40 BIN1 BIN2 BIRC2 BIRC3 BLOC1S1 BLOC1S2 BNIP2 BNIP3L BPTF BRD2 BRD4 BRK1 BSG BST2 BTF3 BTF3L4 BTG1 BTG2 BTG3 BUB3 BUD23 BUD31 BZW1 C1D C1QBP CACYBP CALCOCO2 CALM1 CALM2 CALM3 CALR CAMK4 CAMLG CANX CAP1 CAPG CAPN2 CAPZA1 CAPZA2 CAPZB CARD16 CASP1 CASP4 CASP8 CAST CBLB CBX3 CCDC107 CCDC12 CCDC124 CCDC47 CCDC59 CCDC85B CCL4 CCL5 CCND2 CCND3 CCNDBP1 CCNG1 CCNH CCNI CCNL1 CCPG1 CCR7 CCSER2 CCT2 CCT3 CCT4 CCT5 CCT6A CCT7 CCT8 CD164 CD2 CD247 CD27 CD28 CD2BP2 CD37 CD3D CD3E CD3G CD4 CD44 CD46 CD47 CD48 CD5 CD52 CD53 CD55 CD58 CD59 CD6 CD63 CD69 CD7 CD74 CD81 CD82 CD83 CD8A CD8B CD96 CD99 CDC26 CDC37 CDC40 CDC42 CDC42EP3 CDC42SE1 CDC42SE2 CDC73 CDK17 CDK2AP2 CDK6 CDKN1A CDKN1B CDV3 CEBPZ CELF2 CEMIP2 CENPC CFL1 CFLAR CGGBP1 CHCHD10 CHCHD2 CHCHD7 CHD1 CHD2 CHIC2 CHMP1B CHMP2A CHMP2B CHMP4A CHMP4B CHMP5 CHORDC1 CHST11 CHURC1 CIAO2B CIB1 CIRBP CIRSR CISD2 CITED2 CKAP2 CKLF CKS2 CLDND1 CLEC2B CLEC2D CLIC1 CLK1 CLNS1A CLPP CLTA CLTB CMC2 CMPK1 CMTM3 CMTM6 CMTM7 CNBP CNIH1 CNN2 CNOT2 CNOT6L CNOT7 CNPY3 COMMD1 COMMD6 COMMD7 COPA COPB1 COPE COPS2 COPS6 COPS8 COPS9 COPZ1 COQ10B CORO1A CORO1B CORO7 COTL1 COX14 COX16 COX17 COX20 COX4I1 COX5A COX5B COX6A1 COX6B1 COX6C COX7A2 COX7A2L COX7B COX7C COX8A COXFA4 CPNE1 CPSF6 CREM CRIP1 CRY1 CRYBG1 CSDE1 CSK CSNK1A1 CSNK1D CSNK2B CSRNP1 CSRP1 CST7 CSTB CTLA4 CTNNB1 CTR9 CTSA CTSB CTSC CTSD CTSS CTSW CUTA CWC15 CXCR3 CXCR4 CXCR6 CYBA CYBC1 CYC1 CYCS CYFIP2 CYLD CYRIB CYSTM1 CYTH1 CYTIP DAD1 DAP3 DARS1 DAZAP2 DBI DBNL DCAF7 DCTN2 DCTN3 DCXR DDIT3 DDIT4 DDOST DDT DDX17 DDX18 DDX21 DDX24 DDX27 DDX39A DDX39B DDX3X DDX3Y DDX46 DDX5 DDX6 DECR1 DEDD2 DEF6 DEGS1 DEK DERL1 DERL2 DGUOK DHRS7 DHX36 DHX9 DIAPH1 DNAJA1 DNAJA2 DNAJA4 DNAJB1 DNAJB11 DNAJB14 DNAJB4 DNAJB6 DNAJB9 DNAJC1 DNAJC15 DNAJC19 DNAJC2 DNAJC3 DNAJC7 DNAJC8 DNPH1 DNTTIP2 DOCK10 DOCK8 DOK2 DPP7 DR1 DRAP1 DSTN DUSP1 DUSP10 DUSP16 DUSP2 DUSP4 DUSP5 DUT DYNC1H1 DYNLL1 DYNLRB1 DYNLT1 DYNLT3 EAPP ECH1 EDF1 EEF1A1 EEF1B2 EEF1D EEF1G EEF2 EFHD2 EGR1 EHD1 EID1 EIF1 EIF1AX EIF1AY EIF1B EIF2A EIF2S2 EIF2S3 EIF3A EIF3D EIF3E EIF3F EIF3G EIF3H EIF3I EIF3J EIF3K EIF3L EIF3M EIF4A1 EIF4A2 EIF4A3 EIF4B EIF4E EIF4G1 EIF4G2 EIF4H EIF5 EIF5A EIF5B EIF6 ELF1 ELL2 ELOB ELOC ELOVL5 EMB EMC10 EMC3 EMC4 EMC6 EMC7 EMD EML4 EMP3 ENO1 ENSA ENY2 EPB41 EPC1 ERGIC3 ERH ERN1 ERP29 ERP44 ERVK3-1 ETF1 ETFA ETFB ETNK1 ETS1 EVI2A EVI2B EVL EWSR1 EZR FAAP20 FABP5 FAM107B FAM133B FAM162A FAM174C FAM177A1 FAM50A FAS FAU FBL FBXO7 FCMR FDFT1 FDPS FDX1 FERMT3 FGD3 FGFR1OP2 FIP1L1 FIS1 FKBP11 FKBP1A FKBP2 FKBP4 FKBP5 FKBP8 FLNA FLOT1 FLT3LG FMNL1 FNBP1 FNBP4 FOS FOSB FOSL2 FOXN3 FOXP1 FRG1 FRMD4B FTH1 FTL FUNDC2 FUS FXR1 FXYD5 FYB1 FYN FYRD1 G3BP1 G3BP2 GABARAP GABARAPL1 GABARAPL2 GADD45A GADD45B GADD45GIP1 GALM GAPDH GATA3 GBP2 GBP5 GCC2 GCHFR GDI1 GDI2 GGNBP2 GHITM GIMAP1 GIMAP4 GIMAP5 GIMAP7 GK GLA GLIPR1 GLIPR2 GLRX GLS GLUD1 GLUL GMFG GNAI2 GNAI3 GNAS GNB1 GNB2 GNG2 GNG5 GNL1 GNL3 GOLGA4 GOLGA8B GOLGB1 GOLPH3 GPBP1 GPCPD1 GPI GPN1 GPR171 GPR183 GPR65 GPRIN3 GPS2 GPSM3 GPX4 GRB2 GRPEL1 GRSF1 GSDMD GSPT1 GSTK1 GSTO1 GSTP1 GTF2A2 GTF2B GTF2F1 GTF3A GTF3C6 GUK1 GYG1 GYPC GZMA GZMB GZMH GZMK GZMM H1-10 H2AJ H2AX H2AZ1 H2AZ2 H3-3A H3-3B H4C3 HADHA HAX1 HBP1 HCLS1 HCST HDAC1 HERPUD1 HERPUD2 HIF1A HIGD1A HIGD2A HIKESHI HINT1 HLA-A HLA-B HLA-C HLA-DPA1 HLA-DPB1 HLA-DRB1 HLA-E HLA-F HM13 HMCES HMGA1 HMGB1 HMGB2 HMGN1 HMGN2 HMGN3 HMGN4 HMOX2 HNRNPA0 HNRNPA1 HNRNPA2B1 HNRNPA3 HNRNPAB HNRNPC HNRNPD HNRNPDL HNRNPF HNRNPH1 HNRNPH2 HNRNPH3 HNRNPK HNRNPL HNRNPLL HNRNPM HNRNPR HNRNPU HNRNPUL1 HOPX HP1BP3 HPRT1 HSD17B10 HSD17B11 HSD17B7 HSF1 HSP90AA1 HSP90AB1 HSP90B1 HSPA1A HSPA1B HSPA4 HSPA5 HSPA6 HSPA8 HSPA9 HSPB1 HSPD1 HSPE1 HSPH1 HTATIP2 ICAM2 ICAM3 ICOS ID2 ID3 IDH2 IDI1 IDS IER2 IER3IP1 IER5 IFI16 IFI27L2 IFITM1 IFITM2 IFNG IFRD1 IFT25 IGBP1 IGFLR1 IK IKZF1 IKZF3 IL10RA IL21R IL27RA IL2RB IL2RG IL32 IL6ST IL7R ILF2 ILF3 ILK IMP3 IMPDH2 INPP4B INSIG1 IPO7 IQGAP1 IRF1 IRF2BP2 IRF7 ISCA1 ISCU ISG15 ISG20 ITGA4 ITGAE ITGB1 ITGB2 ITGB7 ITK ITM2A ITM2B ITM2C ITSN2 IVNS1ABP JAK1 JMJD1C JMJD6 JOSD1 JPT1 JTB JUN JUNB JUND KDELR1 KDELR2 KDM2A KDM6B KGD4 KHDRBS1 KIF2A KIF5B KLF2 KLF6 KLRB1 KLRK1 KMT2E KPNA2 KPNB1 KRAS KRR1 KRT10 KRTCAP2 KTN1 LAG3 LAMP1 LAMTOR1 LAMTOR4 LAMTOR5 LAP3 LAPTM4A LAPTM5 LAT LBH LBR LCK LCP1 LCP2 LDHA LDHB LDLRAD4 LEPROTL1 LGALS1 LGALS3 LIMD2 LIME1 LIMS1 LITAF LMAN1 LMAN2 LMBRD1 LMNA LPIN2 LPXN LRBA LRPAP1 LRRFIP1 LSM1 LSM10 LSM14A LSM2 LSM3 LSM4 LSM5 LSM6 LSM7 LSM8 LSP1 LTB LUC7L2 LUZP1 LY6E LYAR LYST M6PR MACF1 MACROH2A1 MAF MAF1 MAGED2 MAGOH MANF MAP1LC3B MAP2K3 MAP3K8 MAPK1IP1L MAPRE1 MAPRE2 MARCKSL1 MAT2A MAT2B MAX MBNL1 MBNL2 MBP MCL1 MCUB MDH1 MDH2 MEA1 MEAF6 MECP2 MED10 MED30 MED4 MESD METAP2 METRNL METTL23 METTL26 METTL9 MFF MGAT1 MGAT4A MGST3 MICOS10 MICOS13 MIDN MIEN1 MIER1 MIF MKNK2 MLF2 MMADHC MMP24OS MOB1A MOB4 MORF4L1 MORF4L2 MPC2 MPG MPHOSPH8 MRFAP1 MRFAP1L1 MRPL18 MRPL20 MRPL33 MRPL41 MRPL43 MRPL47 MRPL51 MRPL52 MRPL54 MRPL57 MRPS15 MRPS18C MRPS21 MRPS24 MRPS34 MRPS6 MRPS7 MSN MT-ATP6 MT-ATP8 MT-CO1 MT-CO2 MT-CO3 MT-CYB MT-ND1 MT-ND2 MT-ND3 MT-ND4 MT-ND4L MT-ND5 MT-ND6 MT1E MT1F MT1G MT1H MT1M MT1X MT2A MTCH1 MTDH MTFP1 MTHFD2 MTPN MVP MYADM MYCBP2 MYDGF MYH9 MYL12A MYL12B MYL6 MYO1G MZT2A MZT2B N4BP2L2 NAA10 NAA50 NACA NAMPT NANS NAP1L1 NAP1L4 NAPA NARF NASP NAXE NBDY NBL1 NCF1 NCOR1 NCOR2 NDEL1 NDFIP1 NDFIP2 NDUFA1 NDUFA10 NDUFA11 NDUFA12 NDUFA13 NDUFA2 NDUFA3 NDUFA5 NDUFA6 NDUFA7 NDUFAB1 NDUFAF3 NDUFB1 NDUFB10 NDUFB11 NDUFB2 NDUFB3 NDUFB4 NDUFB5 NDUFB6 NDUFB7 NDUFB8 NDUFB9 NDUFC1 NDUFC2 NDUFS3 NDUFS5 NDUFS6 NDUFS7 NDUFS8 NDUFV1 NDUFV2 NEDD8 NEDD9 NEU1 NFATC2 NFE2L2 NFKB1 NFKB2 NFKBIA NFKBIB NFKBIZ NGDN NGRN NHERF1 NHP2 NIBAN1 NINJ1 NIPBL NKG7 NKTR NME2 NME3 NOL7 NOLC1 NONO NOP10 NOP53 NOP56 NOP58 NOSIP NPM1 NR1H2 NR3C1 NR4A1 NR4A2 NR4A3 NRBP1 NRDC NSA2 NSD3 NSFL1C NSMCE1 NSMCE3 NT5C3A NUCB1 NUCB2 NUCKS1 NUCLEOLIN NUDC NUDT21 NUDT4 NUDT5 NUP98 NUTF2 NXT1 OAT OAZ1 OCIAD1 OCIAD2 ODC1 ODF2L OFD1 OLA1 OPTN ORAI1 ORMDL1 OS9 OSBPL8 OST4 OSTC OSTF1 OTUB1 OXA1L OXNAD1 P2RY10 P4HB PA2G4 PABPC1 PABPC4 PAF1 PAFAH1B1 PAG1 PAIP2 PAK2 PAPOLA PARK7 PARP1 PARP8 PAXX PBX4 PBXIP1 PCBP1 PCBP2 PCED1B PCGF5 PCMT1 PCNP PDAP1 PDCD1 PDCD10 PDCD4 PDCD5 PDCD6 PDCD6IP PDCL3 PDE4B PDE4D PDIA3 PDIA4 PDIA6 PEBP1 PELI1 PER1 PERP PET100 PFDN2 PFDN5 PFKFB3 PFN1 PGAM1 PGK1 PGLS PHB1 PHB2 PHF1 PHF20 PHF20L1 PHF3 PHF5A PHIP PHLDA1 PHPT1 PIAS1 PIH1D1 PIK3IP1 PIK3R1 PIM1 PIM2 PIM3 PIN1 PITHD1 PKM PLAAT4 PLEKHB2 PLIN2 PLK3 PLP2 PLSCR3 PMAIP1 PMEPA1 PMPCB PNISR PNN PNP PNPLA2 PNPLA8 PNRC1 PNRC2 POLD4 POLE4 POLR1D POLR1H POLR2A POLR2C POLR2E POLR2F POLR2G POLR2I POLR2J POLR2K POLR2L POLR3GL POMP PPA1 PPDPF PPHLN1 PPIA PPIB PPIG PPIL4 PPM1G PPM1K PPP1CA PPP1CB PPP1CC PPP1R10 PPP1R11 PPP1R12A PPP1R15A PPP1R18 PPP1R2 PPP1R7 PPP2CA PPP2R1A PPP2R2A PPP2R5C PPP3CC PPP4C PPP4R2 PPP4R3B PPP6C PPT1 PQBP1 PRDM1 PRDX1 PRDX2 PRDX3 PRDX5 PRDX6 PRELID1 PRELID3B PRF1 PRKACB PRKAR1A PRKCH PRMT1 PRMT2 PRNP PRP4K PRPF38B PRPF40A PRPF6 PRPF8 PRR13 PRRC2C PSAP PSIP1 PSMA1 PSMA2 PSMA3 PSMA4 PSMA5 PSMA6 PSMA7 PSMB1 PSMB10 PSMB2 PSMB3 PSMB4 PSMB6 PSMB7 PSMB8 PSMB9 PSMC3 PSMC4 PSMC5 PSMC6 PSMD11 PSMD13 PSMD14 PSMD2 PSMD4 PSMD6 PSMD7 PSMD8 PSMD9 PSME1 PSME2 PSMF1 PSMG2 PSTPIP1 PTBP1 PTBP3 PTDSS1 PTGER4 PTGES3 PTMA PTMS PTP4A2 PTPN1 PTPN2 PTPN22 PTPN7 PTPRC PTPRCAP PTTG1 PUF60 PYCR2 PYURF R3HDM4 RAB10 RAB11A RAB11B RAB11FIP1 RAB14 RAB1A RAB1B RAB27A RAB2A RAB5C RAB5IF RAB7A RAB8A RAB8B RABAC1 RABGAP1L RABGGTB RAC1 RAC2 RACK1 RAD21 RAD23A RALA RALGAPA1 RALY RAN RANBP1 RANBP2 RANGAP1 RAP1A RAP1B RAPGEF6 RARA RASA2 RASAL3 RASSF5 RBBP4 RBBP6 RBBP7 RBCK1 RBIS RBL2 RBM17 RBM22 RBM23 RBM25 RBM3 RBM38 RBM39 RBM4 RBM42 RBM8A RBMS1 RBMX RBPJ RBX1 RCAN3 REEP5 REL RELA RELB RER1 RESF1 REX1BD REXO2 RGCC RGS1 RGS10 RGS16 RGS2 RHBDD2 RHEB RHOA RHOB RHOC RHOF RHOG RHOH RILPL2 RIOK3 RNASEK RNASET2 RNF10 RNF114 RNF115 RNF125 RNF138 RNF139 RNF145 RNF149 RNF167 RNF181 RNF187 RNF19A RNF213 RNF5 RNF7 RNH1 RNMT RNPEPL1 RNPS1 ROCK1 ROMO1 RORA RPA3 RPAIN RPL10 RPL10A RPL11 RPL12 RPL13 RPL13A RPL14 RPL15 RPL17 RPL18 RPL18A RPL19 RPL21 RPL22 RPL22L1 RPL23 RPL23A RPL24 RPL26 RPL27 RPL27A RPL28 RPL29 RPL3 RPL30 RPL31 RPL32 RPL34 RPL35 RPL35A RPL36 RPL36A RPL36AL RPL37 RPL37A RPL38 RPL39 RPL4 RPL41 RPL5 RPL6 RPL7 RPL7A RPL7L1 RPL8 RPL9 RPLP0 RPLP1 RPLP2 RPN1 RPN2 RPP21 RPS10 RPS10-NUDT3 RPS11 RPS12 RPS13 RPS14 RPS15 RPS15A RPS16 RPS17 RPS18 RPS19 RPS19BP1 RPS2 RPS20 RPS21 RPS23 RPS24 RPS25 RPS26 RPS27 RPS27A RPS27L RPS28 RPS29 RPS3 RPS3A RPS4X RPS4Y1 RPS5 RPS6 RPS7 RPS8 RPS9 RPSA RRP7A RSBN1 RSF1 RSL1D1 RSL24D1 RSRC2 RSRP1 RTF1 RTF2 RTN3 RTN4 RTRAF RUNX3 RWDD1 S100A10 S100A11 S100A4 S100A6 SAFB SAFB2 SAMHD1 SAMSN1 SAP18 SAP30BP SAR1A SAR1B SARAF SARNP SASH3 SAT1 SBDS SC5D SCAF11 SCAMP2 SCAND1 SCML4 SCP2 SDCBP SDF2 SDF2L1 SDF4 SDHA SDHAF2 SDHC SDHD SEC11A SEC11C SEC13 SEC61B SEC61G SEC62 SECISBP2L SELENOF SELENOH SELENOK SELENOM SELENOS SELENOT SELENOW SELPLG SEM1 SEMA4D SEPTIN1 SEPTIN2 SEPTIN6 SEPTIN7 SEPTIN9 SERBP1 SERF2 SERINC1 SERINC3 SERP1 SERPINB1 SERPINB9 SERPINH1 SERTAD1 SET SF1 SF3A1 SF3A2 SF3B1 SF3B2 SF3B4 SF3B5 SF3B6 SFPQ SFT2D1 SFXN1 SH2D2A SH3BGRL SH3BGRL3 SH3GLB1 SH3KBP1 SHFL SHISA5 SIAH2 SIGIRR SIRPG SIT1 SIVA1 SKAP1 SKIL SKP1 SLA SLA2 SLAMF1 SLBP SLC16A3 SLC1A5 SLC25A3 SLC25A39 SLC25A5 SLC25A6 SLC2A3 SLC30A1 SLC38A1 SLC38A2 SLC3A2 SLC75A1 SLC7A5 SLIRP SLTM SLU7 SMAD7 SMAP1 SMAP2 SMARCA2 SMARCA5 SMARCE1 SMC3 SMC5 SMCHD1 SMDT1 SMIM26 SMNDC1 SMS SMU1 SNAP23 SNRNP200 SNRNP40 SNRNP70 SNRPA SNRPA1 SNRPB SNRPB2 SNRPC SNRPD1 SNRPD2 SNRPD3 SNRPE SNRPF SNRPG SNRPN SNU13 SNW1 SNX17 SNX2 SNX3 SNX5 SNX6 SNX9 SOCS1 SOCS3 SOD1 SOD2 SON SP100 SP110 SP140 SPCS1 SPCS2 SPCS3 SPN SPOCK2 SPPL2A SPSB3 SPTAN1 SPTY2D1 SQSTM1 SRA1 SRGN SRI SRP14 SRP19 SRP54 SRP72 SRP9 SRPRA SRRM1 SRRM2 SRRT SRSF10 SRSF11 SRSF2 SRSF3 SRSF4 SRSF5 SRSF7 SRSF8 SRSF9 SS18L2 SSB SSBP1 SSH2 SSNA1 SSR1 SSR2 SSR3 SSR4 SSU72 ST13 STAG2 STARD3 STARD7 STAT1 STAT3 STAT4 STAU1 STING1 STIP1 STK17A STK17B STK4 STMN1 STMP1 STOM STRAP STUB1 STX11 STXBP2 SUB1 SUGT1 SUMO1 SUMO2 SUMO3 SUN2 SUPT4H1 SUPT5H SURF4 SVIP SYAP1 SYF2 SYNCRIP SYNE2 SYNGR2 SYNRG SYPL1 SYTL2 SYTL3 SZRD1 TACC1 TAF10 TAF15 TAF1D TAF7 TAF9 TAGAP TAGLN2 TALDO1 TANK TAP1 TAP2 TAPBP TAX1BP1 TBC1D10C TBC1D4 TBCA TBCB TBCC TC2N TCEA1 TCF25 TCIRG1 TCP1 TECR TENT5C TERF2IP TES TGFB1 TGFBR2 TGOLN2 THRAP3 TIAL1 TIGIT TIPARP TIPRL TKT TLE5 TLN1 TM2D3 TMA7 TMBIM1 TMBIM4 TMBIM6 TMC6 TMCO1 TMED10 TMED2 TMED4 TMED5 TMED9 TMEM123 TMEM14B TMEM14C TMEM160 TMEM165 TMEM167A TMEM179B TMEM183A TMEM219 TMEM230 TMEM243 TMEM248 TMEM256 TMEM258 TMEM259 TMEM35B TMEM50A TMEM50B TMEM59 TMEM9B TMF1 TMOD3 TMSB10 TMSB4X TMUB1 TMX1 TMX4 TNF TNFAIP3 TNFAIP8 TNFRSF14 TNFRSF18 TNFRSF1B TNFRSF4 TNFRSF9 TNIK TNIP1 TNIP2 TOB1 TOMM20 TOMM22 TOMM5 TOMM6 TOMM7 TOP1 TOR1AIP1 TOX4 TPI1 TPM3 TPM4 TPR TPT1 TRA2A TRA2B TRABD TRAF1 TRAF3IP3 TRAM1 TRAPPC1 TRAPPC5 TRAPPC6A TRAT1 TRIM22 TRIM28 TRIR TRMT10C TRMT112 TSC22D3 TSC22D4 TSEN54 TSPAN14 TSPO TSPYL1 TSPYL2 TSR2 TSTD1 TTC39C TUBA1A TUBA1B TUBA1C TUBA4A TUBB TUBB2A TUBB4B TUFM TUT4 TWF2 TXN TXN2 TXNDC12 TXNDC17 TXNIP TXNL1 U2AF2 U2SURP UBA2 UBA52 UBAC2 UBALD2 UBB UBC UBE2A UBE2B UBE2D2 UBE2D3 UBE2I UBE2J1 UBE2K UBE2L3 UBE2L6 UBE2N UBE2S UBE2V1 UBL5 UBQLN1 UBXN1 UBXN4 UCP2 UFC1 UFD1 UFM1 UGP2 UHMK1 UPP1 UQCR10 UQCR11 UQCRB UQCRC1 UQCRC2 UQCRFS1 UQCRH UQCRQ USP11 USP14 USP15 USP16 USP34 USP36 USP47 UTRN UXT VAMP2 VAMP5 VAMP8 VAPA VASP VCP VDAC1 VDAC2 VDAC3 VIM VKORC1 VMP1 VOPP1 VPS13C VPS28 VPS29 VPS37B VPS4B VPS51 VSIR WAC WAS WASF2 WBP11 WBP2 WDR1 WDR33 WDR74 WDR83OS WHAMM WIPF1 WNK1 WSB1 WTAP XBP1 XRCC5 XRCC6 XRN2 YARS1 YBX1 YIPF5 YME1L1 YPEL5 YTHDC1 YTHDF2 YWHAB YWHAE YWHAH YWHAQ YWHAZ YY1 ZAP70 ZBTB1 ZBTB35 ZBTB38 ZC3H12A ZC3H15 ZC3HAV1 ZFAND2A ZFAND5 ZFP36 ZFP36L1 ZFP36L2 ZMAT2 ZNF207 ZNF24 ZNF267 ZNF292 ZNF331 ZNF394 ZNF655 ZNF706 ZNF800 ZNHIT1 ZNHIT3 ZPR1 ZRANB2 ZYX
Column: 41467_2022_33780_MOESM3_ESM.xlsx-Table_S57-Table_S57

Genes (82): ADGRF5 ANKRD37 ARL6IP1 BAG3 BAMBI BTG1 BTG2 CCT4 CKS2 CLK1 COL9A2 DDIT4 DNAJB1 DNAJB6 FASN FUS H2AX H2AZ1 H3-3B HES4 HLA-DPB1 HSP90AB1 HSPA5 HSPA6 HSPA8 HSPD1 HSPE1 HSPH1 IER2 IFITM2 INSIG1 JUN JUNB KLF2 KLK11 MAFB MAP1LC3A MDK MESP1 MID1IP1 MMEL1 MPC2 MSMO1 MYC ODC1 PAFAH1B3 PEX10 POLR1D PPP1R15A PSMB5 RALBP1 RASD1 RHOB RPL14 RPL28 RPL30 RPLP1 RPS15 RPS15A RPS24 RPS26 RPS3A RPS8 RSL1D1 SAP18 SERPINH1 SMIM22 SPON2 SRSF7 STMN1 TIMM10 TIMM10B TKT TMEM97 TMSB10 TRPM8 UBB UBC VAT1 WDR24 ZFAND2A ZNF503
Column: 41467_2022_33780_MOESM3_ESM.xlsx-Table_S63-Table_S63

Genes (57): ACSL3 AGR2 ALDH1A3 ANXA1 ASRGL1 ATF5 ATP1A1 BCL3 BHLHE40 CBR3 CDK5RAP3 CEBPD COPA CPE CRACR2B DDX24 DMXL1 DNAJC10 DNAJC15 EFNA1 ELF3 EML4 GDF15 GMDS HEBP2 IDH2 KLF4 KLF5 KLK4 LGMN LMAN1 MIDN MT-CO1 MXD4 NIBAN1 ODC1 PDE4D PDLIM3 PHF12 POTEM PTEN PYGB RAP1GAP S100A10 SEC11C SH3GLB2 SLC25A29 SLC44A4 SMARCA1 SOD2 SOX9 SQSTM1 TACSTD2 TMEFF2 TXNL4A VWA1 ZNF217
Column: 41467_2022_33780_MOESM3_ESM.xlsx-Table_S64-Table_S64

Genes (198): ABHD12 ACER3 ADI1 ADIPOR1 ADIRF ALDH1A3 ALDOA AMOTL1 APH1A APOD ARG2 ARHGAP6 ASAH1 ATOX1 ATP5F1A ATP5ME ATP5MJ ATP5MK ATP5PD BAD BCAM BEX3 BLCAP BLOC1S1 BNIP3 BNIP3L BORCS7 CAB39L CADM1 CALM2 CALML4 CCN3 CD164 CD9 CDC50B CERS2 CIB1 CIRBP CLIC1 CNBP CNOT7 COMMD6 COX7A2L COX8A CRAT CRISP3 CTSB DAZAP2 DCXR DPP7 DUT EIF4H EMB ENPP5 EPHX1 EPHX2 ERH ERP29 FAAP20 FBXO25 FKBP1A FKBP8 FLNB FNTA FOLH1 FSTL1 FUCA1 GDI1 GFUS GHITM GLO1 GNG10 GNPTAB GPR137B GPX4 GRINA GSTO2 HACD3 HDAC1 HIGD1A HMGB1 HMGN1 HMGN2 HNRNPK HOXA9 HOXB13 IFI6 IFITM3 IMMP2L IRF9 ITM2B JAG1 KCNC2 KCNN2 KDELR1 KIF21A KLK3 LAMP1 LCP1 MEAF6 MICOS10 MLF2 MRPL43 MTHFD2L MYL6 MYO6 MZT1 NDFIP1 NDUFA1 NDUFA3 NDUFA5 NDUFB1 NDUFB4 NDUFB7 NDUFB8 NDUFS5 NDUFS8 NDUFV3 NECAB3 NEDD4L NENF NKX3-1 NPY OR51E1 PCBP2 PCSK1N PEBP1 PFN2 PGAM1 PHOSPHO2 PIGH PKM PLPP1 PLPP5 POLR2L PPDPF PPP1CA PRDX6 PSME1 PTMS RAB11B RAB18 RDH11 REEP6 RHBDD2 RHOC RNF187 ROMO1 S100A11 SARAF SELENOF SELENOM SELENOT SERF2 SESN1 SH3YL1 SIVA1 SKP1 SLC25A1 SLC39A6 SLC44A2 SNRPN SNX3 SOD1 SORBS3 SPINT2 SPOCK1 SRP9 STEAP1 STEAP2 STUB1 SUMO2 TCIM TM7SF2 TMA7 TMBIM6 TMED4 TMEFF2 TMEM106C TMEM134 TMEM179B TMEM205 TMEM219 TMEM230 TMEM59 TMEM79 TPT1 TRNT1 TSKU TUSC3 TXNIP UBE2E2 UBE2L6 UBL5 USP9Y VAMP2 WBP2 ZFYVE21
Column: 41467_2022_33780_MOESM3_ESM.xlsx-Table_S65-Table_S65

Genes (64): ACSL3 ACSM3 AGR2 ALDH1A1 ARHGDIB BTF3 COX16 CRISP3 DNASE2B EEF1B2 EEF1G EIF3H EIF4EBP1 GNAI1 H1-2 H2AC25 H2AC8 H2BC12 H4C8 HERPUD1 HLA-DMB IMPDH2 KLF6 LDHB MT-ATP6 MT-ATP8 MT-CO1 MT-CO2 MT-CO3 MT-CYB MT-ND1 MT-ND2 MT-ND3 MT-ND4 MT-ND4L MT-ND5 NOB1 NPM1 PLA1A PLAAT3 PRKACB PTGR1 RPL13 RPL14 RPL18A RPL22L1 RPL23A RPL39 RPS16 RPS27A RPS6 RPSA SAMD13 SIRAL2 SLC25A5 SMIM31 SMPDL3A SYNJ2BP TACC1 TCIM TESC TKT TM4SF1 UAP1
Column: 41467_2022_33780_MOESM3_ESM.xlsx-Table_S66-Table_S66

Genes (295): AAK1 ACADVL ACP3 ACSM1 ACSM3 ACTB ACTN4 ADAM10 ADAM9 AGRN AGTRAP AHNAK ALDH3A2 ALDH7A1 AMD1 ANG ANXA3 AP1B1 APLP2 APP AQP3 ARFGEF2 ARFGEF3 ATF3 ATP2C2 ATP6V0D1 B2M B4GALT1 BASP1 BCAP29 BCAS1 BDP1 BLVRB BMPR1B BRI3 CAB39 CADM4 CALD1 CAPN2 CAPNS1 CBR1 CCN1 CD24 CD74 CD81 CDC42 CDH1 CDK19 CDK2AP1 CFDP1 CGNL1 CHCHD10 CHD3 CHRM3 CKB CLCN3 CLDN8 CMPK1 CNFN COBLL1 COMTD1 COX4I1 CPNE3 CRISPLD1 CRYAB CSGALNACT1 CST3 CSTB CTDNEP1 CTSA CTSD CTSH CTSZ CWH43 CYB561A3 DDT DERL2 DHRS7 DIAPH2 DNAJA4 DNASE2 DNASE2B DUSP1 DYNLRB1 ECHS1 EEF1A2 EFCAB14 EGR1 EIF5A EIF5B ENPP4 ENPP5 EPDR1 EPS15 ETV1 F3 F5 FAM107B FAM177A1 FAM241A FGF13 FKBP2 FOLH1 FOS FOSB FRYL FTH1 GABARAP GABARAPL2 GALNT12 GHR GNAS GNPTAB GP2 GPBP1 GRN GSTT2B GUCY1A1 GUCY1B1 H1-10 H1-2 H2AC6 HACD2 HEXB HIPK2 HLA-A HLA-B HLA-C HOOK3 HOXC6 HPS4 HSP90AA1 HSPA1B HSPB1 ID2 IFITM2 IFRD1 INTS10 INTS6 IRF6 IRS2 JUND KHDRBS3 KIAA1217 KIF1C LAMP1 LAMP2 LGALS3 LGALS3BP LMAN1L LMNA LY6E MAGT1 MAL2 MAP3K20 MAP3K5 MB MBNL2 MFSD6 MGP MGST1 MICOS10 MIPOL1 MMP24OS MOCS2 MPC1 MPP7 MRPS6 MSMB MT1E MT1F MT1G MT2A MUC3A MYL6 MYO1C MYO1E NBL1 NENF NFIX NFKBIA NHERF1 NIPAL2 NPC2 NR4A1 NUDT11 NUDT14 NUPR1 PAFAH1B1 PAPOLA PDE8B PDK4 PDLIM5 PDZK1IP1 PERP PFN1 PHPT1 PIKFYVE PITPNA PKIB PKM PLA2G2A PNPLA8 POLB PPP1R1B PRR16 PRSS8 PRUNE2 PRXL2A PSAP PTPRJ R3HDM2 RAB18 RAB7A RABAC1 RABEP1 RAD21 RASEF RCAN3 RNASE4 RNASEK RNF103 RPS10 RRAGD RRAS SAT2 SCD SDC4 SEC62 SELENOM SELENOP SESN3 SETD7 SHC2 SHROOM1 SHROOM3 SHTN1 SLC17A5 SLC2A12 SLC5A1 SMIM19 SMIM30 SOAT1 SPAG7 SPATC1L SPATS2L SPCS2 SQOR SREBF1 SRGAP3 SSR4 STK3 SUCLG2 SWAP70 SYAP1 SYT7 SYTL2 TAB2 TACC2 TAGLN2 TAX1BP3 TC2N TM9SF2 TM9SF3 TMBIM1 TMEM238 TMEM45B TMEM54 TNFRSF21 TNKS2 TOM1 TPD52 TRAPPC1 TRPV6 TSC22D1 TSPAN15 TSPAN8 TXNDC17 UBB UBC UBE2H UPK3A USP43 USP54 VEGFA VEGFB VIM WASL ZBTB10 ZBTB38 ZG16B ZMPSTE24 ZNF761 ZNF83 ZYX
Column: 41467_2022_33780_MOESM3_ESM.xlsx-Table_S67-Table_S67

Genes (151): ABHD14A ACP3 APOD AQP3 ARG2 ARHGAP6 ASAH1 ATP6V0E2 ATRAID AUH AZGP1 BCAM BEX2 BSG C1QBP CAB39L CADM1 CALM1 CALR CAMK1 CCDC57 CCN1 CD38 CD82 CDC42EP3 CHID1 CNDP2 CPE CRISP3 CST3 CTSB CTSF CYB5A CYB5R3 CYP39A1 DCXR DEDD2 DERL2 DHRS13 DNAJB1 DNASE2B EBPL EIF4A1 EIF4EBP1 EIF5A ELAPOR1 EPHX2 ERP29 FABP5 FAM111A FAM3B FCGRT FLOT2 FMOD FXYD3 GABARAP GAMT GDF15 GLIPR2 GLMP GOT2 GPS1 GRPEL1 H2AC19 HES1 HGD HSD17B6 HSP90AA1 HSPA1A HSPA1B HSPB1 HSPH1 IGFBP2 ITM2B ITM2C IVD KDELR2 KLK3 KLK4 LDOC1 LRATD1 LRPAP1 LRRC26 MDFI MICOS10 MPDU1 MYDGF NAA38 NBL1 NCSTN NDRG1 NPY OR51E2 P4HB PEBP4 PFN1 PHYHD1 PIGT POLR2C POTEG POTEM PRAC2 PSMB6 RASD1 RDH11 REEP6 RGS2 RHBDD2 RNASEK RNF167 RPAIN RPS27L SARAF SEC11C SEC14L2 SEL1L SEZ6L2 SGK1 SIVA1 SLC22A3 SLC25A11 SLC45A3 SMOX SMS SNAPC2 SOD3 SPOCK1 SYNGR2 SYVN1 TAOK3 TBX3 TCEAL9 TFF3 TFPT TM2D2 TM7SF2 TMEFF2 TMEM205 TMEM220 TMEM256 TPT1 TRAPPC1 TSC22D1 TSC22D3 TSPAN1 TUBB2A TUSC3 TXNDC17 ZBTB16 ZG16B ZNG1A
Column: 41467_2022_33780_MOESM3_ESM.xlsx-Table_S68-Table_S68

Genes (112): ADIRF AHSA1 ANKH ANTKMT AZGP1 B2M BAG3 CACYBP CCK CCN1 CD44 CHORDC1 CHPF CIAO2A CIAO2B CLK1 CRYM CST3 CYP39A1 DDOST DEDD2 DNAJA1 DNAJA4 DNAJB1 DNAJB6 EEF1B2 EPCAM FKBP11 FOS GET3 GGT1 HGD HLA-B HLA-DMB HSD17B11 HSP90AA1 HSP90AB1 HSPA1A HSPA1B HSPA6 HSPA8 HSPB1 HSPD1 ID1 ID3 IFITM3 IRS2 JUN KDELR3 KLF2 KLK2 KLK3 LCP1 LDHB LRATD1 LRIF1 LRPAP1 MANF MICOS10 MRPL18 MTLN NAAA NBPF14 NCBP2AS2 NIBAN1 NUCB2 OAT OVCA2 P4HB PDIA4 PDIA6 PDLIM5 PPIB PRXL2A PTP4A1 RAMAC RAMP1 RASD1 RCC1 RHOB RNASET2 RO60 RPL41 RPS10 RPS26 RPS6KC1 SELENOK SELENOP SEMA3C SEPTIN7 SERPINH1 SH3YL1 SLC38A11 SPR SSR2 SSR4 STEAP1 TBX3 TCEAL9 TESC TLE5 TMEFF2 TMEM178A TNFSF10 TPT1 TSPAN1 TUBB2A UBB ZFAND2A ZG16B ZNF385B ZNRD2
Column: 41467_2022_33780_MOESM3_ESM.xlsx-Table_S69-Table_S69

Genes (23): ARHGDIB BGN CALD1 COX4I2 COXFA4L2 CST3 EPHX1 FXYD6 GAS6 IFITM3 IGFBP2 LGALS3BP LHFPL6 MT-CO3 MT-ND1 MT-ND2 MT-ND3 NOTCH3 PDGFRB PPIB RGS5 SEPTIN7 SPARC
Column: 41467_2022_33780_MOESM3_ESM.xlsx-Table_S70-Table_S70

Genes (32): ATF3 BTG2 CDKN1A DNAJB1 DNAJB4 DUSP1 DYNLL1 EGR1 FOS HERPUD1 HSP90AA1 HSPA1A HSPA1B HSPA8 HSPB1 IER2 JUN JUNB MAFF MT1A MTHFD2 NR4A1 PHLDA1 PPP1R15A RASL11A RGS16 RHOB SERPINH1 SERTAD1 TUBA1A UBB ZFAND5
Column: 41467_2022_33780_MOESM3_ESM.xlsx-Table_S71-Table_S71

Genes (76): ACTA2 ACTN1 ACTN4 ADIRF ANAPC16 AOC3 ARPC1A ATP5PO BCAM CAV1 CAVIN3 CCDC107 CCDC3 CNN1 COX5B COX7C COXFA4 CPM CRIP1 CRIP2 CSRP1 CSRP2 DSTN FKBP5 FLNA FRZB GPRC5C GUK1 HCFC1R1 HES4 HOPX HSPB8 LBH LMOD1 LTBP1 MAP3K20 MAPRE2 MCAM MGST3 MSRB3 MT-CO1 MT-CYB MT-ND5 MUSTN1 MYH11 MYL6 MYL9 MYLK NET1 NUDT4 PCP4 PFN1 PHLDA2 PLN PTP4A3 RAMP1 RERGL RGCC ROCK1 SELENOM SELENOW SOD3 SORBS2 SPARCL1 SYNE2 TAGLN TBC1D1 TMEM38B TPM1 TPM2 UQCR11 UQCRB UTRN WDR1 WFDC1 ZYX
Column: 41467_2022_33780_MOESM3_ESM.xlsx-Table_S72-Table_S72

Genes (169): A2M ADAMTS1 ADAMTS4 AEBP1 AKAP12 ANKRD10 ARIH1 ARL6IP1 ASXL1 ATF3 BCL3 BHLHE40 BPTF BRD2 C1S CAMK2N1 CAPNS1 CCL2 CCNL1 CD81 CDK2AP1 CDKN1A CEBPB CEBPD CHD1 CHSY1 CLEC3B CLIC4 COL18A1 COL1A1 COL1A2 COL3A1 COL4A1 COL4A2 COL6A2 COL6A3 CRISPLD2 CSNK1E CSRNP1 CTSL DCN DDX21 DDX3X DDX5 DNAJA1 EDNRB EGR1 EIF4A1 EIF4A3 EIF4G2 EIF5 ELOC EMP1 EPAS1 ETS2 FOSB FOSL2 FSTL1 FUS GEM GNAI2 GNAS GNB1 GUCY1A2 H1-10 H2AX H2AZ1 HES1 HGF HIF1A HLA-E HNRNPAB HNRNPD HNRNPL HNRNPU HOOK2 ICAM1 ID3 ID4 IER2 IER3 IER5 IER5L IFI16 IGFBP4 IL6ST ING1 IRF1 JUNB JUND KLF10 KLF9 LAPTM4B LDHA LITAF LTBP4 MAP1B MAP1LC3B MARCKS MCL1 MIDN MT2A MXRA7 MYADM NAMPT NCK2 NCOA7 NFE2L2 NFIL3 NFKBIA NFKBIZ NHERF2 NID1 NOLC1 NR2F2 NR4A1 NR4A2 NR4A3 NRARP NUCLEOLIN NUFIP2 PABPN1 PLK2 PLSCR1 PMEPA1 PNRC1 PPP1R10 PPP1R15A RBBP6 RHOQ RND3 RRAS RSRP1 SAMHD1 SERPING1 SERTAD1 SET SFPQ SLC2A3 SLC38A2 SOCS3 SOD2 SOX4 SPTBN1 SRRM2 SSTR2 STEAP4 SYNPO2 TGFB1 THBS1 TIMP1 TIMP2 TLE5 TMEM176A TMSB10 TOP1 TRIM28 TUBA1B TUBA1C TUBB4B UBE2S UGCG VASN WTAP YBX3 YWHAG ZFP36 ZFP36L1 ZFP36L2
Column: 41467_2022_33780_MOESM3_ESM.xlsx-Table_S73-Table_S73

Genes (24): CEBPD CPE FAU GSTM1 HLA-C IGFBP6 MGP MICOS10 MRGPRF PPDPF RAMP1 RASD1 RPL10A RPL13 RPL21 RPL26 RPL3 RPL5 RPS23 RPS25 RPS7 RPS9 SEPTIN7 SSR3
Column: 41467_2022_33780_MOESM3_ESM.xlsx-Table_S74-Table_S74

Genes (129): ANXA1 ARF6 ARHGDIB ARHGEF1 BCAS2 BTG1 CACYBP CCDC59 CCNH CD2 CD37 CD3E CD52 CD53 CD55 CD69 CD74 CD83 CHD2 CHMP1B CORO1A COTL1 CREM CXCR4 CYBA CYTIP DDX3Y DNAJB1 DUSP2 EEF1B2 ELF1 EML4 EVL EZR FAM177A1 FKBP4 FOXP1 FXYD5 GABARAPL1 HLA-B HLA-DPA1 HLA-DPB1 HLA-DRB1 HLA-E HMGB2 HSP90AA1 HSPA8 HSPD1 HSPE1 HSPH1 ID2 IDS IER5 IL2RG IL32 IL7R JUND KLF6 LAPTM5 LCP1 LEPROTL1 LRRFIP1 LSP1 MBNL1 MKNK2 NR4A2 PDCD4 PLAAT4 PPP1R2 PTPRC PTPRCAP RAC2 REL RGCC RGS1 RGS2 RHOH RPL13 RPL13A RPL18A RPL28 RPL30 RPL39 RPLP1 RPLP2 RPS12 RPS14 RPS15A RPS19 RPS2 RPS20 RPS21 RPS27 RPS27A RPS28 RPS29 RPS3 RPSA S100A10 SAMSN1 SARAF SAT1 SELENOK SH3BGRL3 SKIL SLBP SMAP2 SMCHD1 SPOCK2 SRGN SRSF5 SRSF7 STIP1 STK17A STK17B STK4 TAGAP TGFB1 TNFAIP3 TPM3 TUBA4A UBA52 UBC UBE2S YPEL5 ZC3HAV1 ZFAND2A ZFP36L2 ZNF331
Column: 41467_2022_33780_MOESM3_ESM.xlsx-Table_S75-Table_S75

Genes (175): ACAN ACTA2 ACTB ACTG1 ACTG2 ACTN1 ADIRF AK1 ANXA2 ANXA4 AQP1 ARL6IP5 BCAM C1QTNF2 CALM1 CALM2 CALM3 CAMK2G CARHSP1 CASQ2 CAVIN3 CCDC107 CCDC3 CCN1 CCN2 CCPG1 CD151 CD82 CD9 CDH13 CIAO2B CLU CNN1 COXFA4 CRIP1 CRIP2 CRYAB CSDC2 CSRP1 DBI DKK3 DMPK DSTN DYNLT1 EDIL3 EID1 EMD EMP2 EMP3 FABP3 FDFT1 FDPS FHL1 FIBIN FLNA FN1 GADD45B GPNMB GPRC5C GSTM1 HADH HCFC1R1 HOXB2 HSPB6 HSPB7 HSPB8 ID1 IGSF8 ILK ISLR ITGA8 ITIH3 KAZALD1 KCNAB1 KCNMA1 KCNMB1 LDOC1 LGALS1 LGALS3 LIMCH1 LIMS2 LMNA LMOD1 LPP LTBP1 MCAM MFAP4 MFGE8 MGP MGST3 MICOS10 MOB2 MSRB3 MT1E MT1M MT1X MYH11 MYL6 MYL9 NBPF14 NDFIP1 NET1 NEXN NINJ1 NNMT NOL3 NPNT NTRK2 NUPR1 OST4 P2RX1 PABIR1 PCP4 PDLIM3 PDLIM5 PDLIM7 PFKP PFN1 PHYH PKM PLN PLP2 PLS3 PPDPF PPP1R14A PPP1R3C PRDX1 PRPH PTGIR PTN PTP4A1 RAB13 RALY RAMP1 RASL12 RERGL RHOA S100A10 S100A11 S100A6 SBSPON SELENOM SERPINI1 SGCA SLC25A4 SLC38A1 SMIM10 SMTN SNCG SOD3 SORBS2 SORT1 SPARCL1 SPEG SPRYD3 STK38L SULF1 SUSD5 SVIL SYNM TAGLN TBC1D1 TGM2 TMEM14A TMEM181 TNC TPM1 TPM2 TSC22D3 TSPO VIM WDR1 YWHAH ZFHX3 ZFYVE21
Column: 41467_2022_33780_MOESM3_ESM.xlsx-Table_S76-Table_S76

Genes (277): ABCC4 ABHD12 ACAA1 ACP3 ACSL3 AGR2 AGTRAP AHCY AKR1A1 ALDH1A3 ALKBH7 ANP32A ANXA3 AP1M2 APH1A APRT ARFGAP3 ARFIP2 ARG2 ARRDC1 ATP2C1 ATP5IF1 ATP5MC2 ATP6V0B ATP6V0E2 ATP6V1G1 AZGP1 BACE2 BNIP3 CANT1 CCDC186 CCNG1 CD24 CDH1 CENPX CERS4 CIAO2A CIB1 CKB CLDN3 CLDN4 CLDN7 CMPK1 CNDP2 COPG1 COPZ1 CORO1B COX16 COX5A CRACR2B CREB3L1 CREB3L4 CSGALNACT1 CTNND1 CXADR CYB561 CYB5A DAP3 DBI DCXR DDT DHCR24 DHRS7 DNAJC4 DNPH1 DSP EBPL EEF1A1 EEF1G EFNA1 EHF EIF2AK1 EIF4G1 ELAPOR1 ELF3 ENOSF1 ENTPD5 EPCAM EPHX2 ERG ERGIC1 ERP29 F3 FAAH FAM177A1 FBP1 FLNB FOLH1 FOXA1 FOXP1 FXYD3 GCC2 GCSH GFPT1 GLMP GLO1 GMDS GMPR GNL3 GOLM1 GTF3C6 H1-2 H2AJ HDAC1 HDLBP HEBP2 HINT1 HMG20B HMGN1 HOMER2 HOXA10 HOXB13 HPN IDH1 IDH2 IFNGR2 IMP3 JAGN1 KCNN4 KLK2 KLK3 KLK4 KRT18 KRT19 KRT8 KRTCAP3 LAMTOR1 LAMTOR2 LRRC26 LYPLA1 LYPLA2 MAP3K13 MARCKSL1 MBOAT2 MCCC2 MEAF6 MESP1 METTL9 MGST2 MLEC MLPH MPC2 MRPL12 MRPL41 MRPL52 MRPL57 MRPS33 MSMB MTHFD2L MTX2 MYDGF MYO6 MZT2A NAAA NANS NDRG1 NDUFA7 NDUFV2 NECTIN2 NEDD4L NHERF1 NKX3-1 NME4 NMRAL1 NPDC1 NPY NT5DC1 NUCB2 NUPR1 OCIAD2 ODC1 P4HB PAPSS1 PCBD1 PDCD4 PDE9A PDIA3 PDLIM5 PERP PET100 PEX2 PGM3 PIM3 PLA2G2A PLPP1 PLPP5 PPCS PPDPF PPP1R1B PPP3CA PRAC1 PRR13 PRSS8 PTGR1 PTRHD1 RAB11A RAB25 RAB3B RAB4A RASSF7 RBM47 RDH11 REXO2 RGS10 RHPN2 RNASET2 RPL11 RPL18 RPL28 RPL31 RPL36 RPL41 RPL7A RPLP1 RPS15 RPS18 RPS28 RPS29 SAT1 SC5D SEC11C SELENOH SERF2 SERINC2 SERP1 SFN SFT2D1 SLC25A37 SLC39A6 SLC39A7 SLC44A4 SLC45A3 SMCO4 SMIM14 SMS SNRPN SORD SPDEF SPG21 SPINT1 SPINT2 SPOCK1 STEAP1 STEAP2 SYNGR2 TACSTD2 TALDO1 TAOK3 TCEA3 TFF3 TIMM13 TM7SF2 TMED3 TMEM134 TMEM141 TMEM14B TMEM205 TMEM87A TMPRSS2 TNFSF10 TPD52 TRPM4 TSPAN1 TSPAN13 TSPAN8 TSTD1 TTC3 TUSC3 TXNDC12 UFC1 UGDH UQCR10 UQCRQ VAMP8 WBP1 XBP1 ZG16B
Column: 41467_2022_33780_MOESM3_ESM.xlsx-Table_S77-Table_S77

Genes (67): ACTA2 ANXA1 APOD ARID5B ARPC1B BGN CCN2 CDH11 COL18A1 COL4A1 COL4A2 COL8A1 CTSB CYP1B1 DIO2 FHL2 FLNA FN1 FSTL1 HLA-B IFITM1 IGFBP2 IGFBP4 IGFBP5 ISLR LIMA1 LRP1 MOXD1 MT-CO1 MT-CYB MT-ND2 MT-ND5 MXRA7 MXRA8 MYL9 NBL1 OAF PAM PAMR1 PDLIM4 PDLIM5 PDLIM7 PERP PFN1 PKM PRRX1 RAMP1 RARRES1 RPS2 S100A11 S100A13 S100A6 SERPINE1 SFRP4 SH3BGRL3 SPON2 TAGLN TCF4 TGFB1 TGM2 TIMP1 TIMP2 TMSB10 TNFRSF12A TPM1 TPM2 YBX3
Column: 41467_2022_33780_MOESM3_ESM.xlsx-Table_S78-Table_S78

Genes (95): A2M ANTXR2 APOE AR ASH1L BMP5 C7 CCDC80 CD81 CFD CGNL1 CHPF CHRDL1 COL14A1 COL1A1 COL1A2 COL6A1 COL6A2 CXCL13 DNAJC1 DPT EDIL3 EFEMP1 EPHA3 EPHA7 FBLN1 FBLN2 FXYD1 FXYD6 G0S2 GNAS GOLGB1 GPM6B GSTM1 GSTM2 GSTM3 GSTM5 HSPB6 HTATSF1 IER5L IGF1 IGF2 ITM2A LTBP4 LUM MAP1B MARCKS MATN2 MDK MFAP4 MKX MMP23B MYLK NELL2 NFIX NRK OGN OSBPL9 PAGE4 PAK1 PCDH9 PLAC9 PLPP1 PLPP3 PLXDC2 PMEPA1 PRKAR2B PTEN PTN QSOX1 RAMP2 RGS2 RND3 RPRM RRBP1 SCARB2 SCN7A SELENOP SEMA3E SEPTIN7 SERPINA3 SERPINF1 SERPING1 SMARCA1 SMOC1 SNRPN SOX4 SPARCL1 SPOCK3 TCF12 TCF21 TMEM100 TRPS1 ZEB2 ZFP36L1
Column: 41467_2022_33780_MOESM3_ESM.xlsx-Table_S79-Table_S79

Genes (140): AMD1 ANKRD37 ARL4D ARL6IP1 ARMCX2 ATF3 BAG3 BCAS2 BRD2 BTG1 BTG2 CACYBP CCNL1 CCT4 CDKN1A CHORDC1 CLK1 CREM CSRNP1 CYCS DDIT3 DDIT4 DNAJA1 DNAJB1 DNAJB4 DNAJB6 DUSP1 DYNLL1 EGR1 EGR2 EIF1 EIF4A1 EIF4A2 EIF4A3 ELL2 ERRFI1 FOS FOSB FSCN1 FTL GADD45B GEM GLA GTF2B H2AX H2AZ1 H3-3B HERPUD1 HLA-E HNRNPA0 HSP90AA1 HSP90AB1 HSPA1A HSPA1B HSPA5 HSPA8 HSPB1 HSPB8 HSPD1 HSPE1 HSPH1 ICAM1 ID1 ID2 ID3 IER2 IFRD1 IGF1 IRF1 ISL1 JMJD6 JUN JUNB KLF2 KLF4 MAFF MAP1LC3B MARCKSL1 MAT2A MCL1 MORF4L2 MRPL18 MT1M NAMPT NFKBIA NFKBIZ NOP58 NPM1 NR4A1 NR4A2 OSER1 PAGE4 PCBP1 PCBP2 PHLDA1 PLK2 PNRC1 PPP1R15A PTGES3 RASL11A RGS2 RHOB RPL22L1 SAP18 SAT1 SELENOK SERPINH1 SERTAD1 SERTAD3 SLC25A33 SLC3A2 SNAI1 SOCS1 SOCS3 SQSTM1 SRSF3 SRSF7 TCEAL7 TCEAL9 TCP1 TOB1 TRA2B TSC22D1 TSC22D3 TSPYL2 TUBA1A TUBB2A TUBB4B UAP1 UBB UBC WSB1 XBP1 ZBTB16 ZC3H12A ZC3HAV1 ZFAND2A ZFAND5 ZFP36 ZNF331
Column: 41467_2022_33780_MOESM3_ESM.xlsx-Table_S80-Table_S80

Genes (45): ABCA8 ACP5 ADI1 ANXA2 ANXA5 ARPC3 BEX3 CAV1 CCN1 CCN2 CIAO2B COCH CTSH CTSK DCN FOXF1 GAS6 GET3 GSTM1 HLA-C IGFBP2 IGFBP7 ISLR LGALS1 LGALS3BP MICOS10 MSMB MT-ATP8 MT-ND4L MYL12B NBPF14 NLRP1 PARK7 PLA1A PLAAT4 PPIB RO60 SDC2 SEPTIN11 SEPTIN7 SFRP1 TCN2 TLE5 TMEM59 ZBTB20
Column: 41467_2022_33780_MOESM3_ESM.xlsx-Table_S81-Table_S81

Paper: PMC9562361 (part 8 of 9)
